Gene lists read by software from the paper's tables and supplementary files (Rummagene). Names were converted to human gene symbols, whatever the organism studied; row order is not kept.

Genes (22): CD48, IFNAR1, IL17A, IL33R, ISG15, JAK2, LEP, LTBR, NFKB2, NOD2, NQO1, OSMR, PFN1, REL, RELA, RELB, RIGI, RNASEL, SIKE1, STAT3, TLR8, TNFRSF1A
Column: main.nxml--Symbol
Caption: the type I IFN receptor, and SIKE1, a negative regulator of the interferon response (**Table 2**)  Positive and Relaxed Purifying Selection in R. aegyptiacus Immune GenesSIKE1ISG15PFN1CD48IL1RL1NQO1IL17ALEPOSMRTNFRSF1AIFNAR1DDX58TLR8NOD2LTBRNFKB2RELRELARELBRNASELJAK2STAT3

Genes (456): AAK1, ABCC1, ABCC2, ABL1, ADAR, AGT, AHSG, AIFM1, AKR1A1, AMBP, AMPH, APAF1, APOH, ARF6, ATF2, ATF4, ATG10, ATG12, ATG13, ATG16L1, ATG3, ATG5, ATP12A, ATP4A, ATP4B, ATP5F1A, ATP5F1B, ATP5MC3, ATP5MG, ATP5PF, ATP5PO, ATP6AP1, ATP6V0C, ATP6V0D1, ATP6V1A, ATP6V1B1, ATP6V1B2, ATP6V1C1, ATP6V1C2, ATP6V1D, ATP6V1E1, ATP6V1E2, ATP6V1F, ATP6V1G3, ATR, ATRX, AXIN1, BABAM1, BACH1, BAK1, BARD1, BAX, BBC3, BCL10, BCL2, BECN1, BID, BLM, BRCA1, BRIP1, C2, C3AR1, C6, C7, C9, CAD, CALR, CANX, CASP2, CASP3, CASP6, CASP8, CAT, CAVIN1, CBL, CCL5, CCR7, CCT7, CD14, CD226, CD244, CD247, CD28, CD2AP, CD40, CD48, CD80, CD83, CD86, CDC34, CDC42, CFB, CFI, CHUK, CLEC12A, CLEC12B, CLEC7A, CLPP, COXFA4, COXFA4L2, CRELD1, CSF2, CSF3, CSK, CTLA4, CTNNB1, CTSB, CTTN, CUL3, CXADR, CXCL10, CXCR4, DAB2, DAXX, DDR2, DFFA, DHX58, DIABLO, DNM1, DNM2, DYRK3, DZIP1, ECSIT, EGF, EIF2A, ELK1, ENC1, ENDOG, EPHB2, EPS15, ERCC1, ERCC8, ERP29, F10, F12, F2, F2R, F3, F5, F7, FANCC, FANCE, FANCF, FAS, FGB, FGG, FN1, FOS, FOSL1, FOXP2, FYN, GAK, GCLC, GCLM, GEN1, GPX2, GRAP2, GRB2, GSK3B, HACD3, HAMP, HERPUD1, HIP1, HIP1R, HMGB1, HMOX1, HNRNPK, HPX, HTRA2, ICAM1, IFI35, IFIH1, IFIT3, IFNAR1, IFNG, IFNGR1, IGF1, IKBKB, IKBKG, IL10, IL12B, IL12RB1, IL12RB2, IL13, IL15, IL17A, IL17F, IL18, IL1RAP, IL2, IL20, IL21, IL24, IL27, IL33R, IL36R, IL4, IL5, IL6, IL6ST, IL9, INSR, IRAK1, IRF1, IRF3, IRF5, IRF8, IRF9, ISG15, ITGA2, ITGA5, ITGAL, ITGB1, ITIH2, ITK, JAK1, JAK2, JMJD6, JUN, KEAP1, KLKB1, KNG1, KPNA3, LAMP1, LAT, LBP, LCP2, LDLR, LEP, LHPP, LIG1, LIG3, LIG4, LTBR, LY96, LYVE1, MALT1, MAP1B, MAP1LC3B, MAP2, MAP2K4, MAP2K6, MAP3K14, MAP3K2, MAP3K7, MAPK14, MAPK7, MARCO, MASP1, MAVS, MBL2, MDC1, MDM2, MED14, MEFV, MET, MLH1, MSH2, MSH6, MST1R, MTOR, MYD88, MYLK, NBN, NBR1, NCK1, NDUFA10, NDUFA12, NDUFA13, NDUFA2, NDUFA6, NDUFA7, NDUFA8, NDUFA9, NDUFAB1, NDUFB2, NDUFB3, NDUFB4, NDUFB5, NDUFB7, NDUFB8, NDUFC1, NDUFS1, NDUFS2, NDUFS3, NDUFS5, NDUFS6, NDUFS8, NDUFV1, NDUFV2, NEK7, NFE2L2, NFKB1, NFKB2, NFKBIA, NKTR, NLRC4, NLRC5, NLRP3, NOD1, NOD2, NOLC1, NOS1, NOS2, NQO1, NR3C1, NUMB, OLR1, OSMR, P2RX7, PAG1, PAK1, PDCD6IP, PDIA3, PDK1, PFN1, PGAM5, PIAS1, PICALM, PIK3C3, PIKFYVE, PIN1, PLAT, PLAU, PLAUR, PLCG1, PLCG2, PLG, PLK1, POU2F1, PPARA, PPARG, PPIB, PRDX1, PRF1, PRKCA, PRKDC, PROS1, PSMB5, PSMB6, PSMB8, PSMB9, PSTPIP2, PTPN1, PTPN11, PTX3, RAB11A, RAB5A, RAB5B, RAB5C, RAD23B, RAD50, RAD51, RAD52, RASA1, RB1, RB1CC1, RBBP8, RBP4, REL, RELA, RELB, RIGI, RILP, RIPK1, RIPK2, RNASEL, RPA1, RSAD2, SCARB1, SDHC, SDHD, SERPINC1, SERPIND1, SERPINE1, SERPINF1, SERPINF2, SERPING1, SH2D1A, SHB, SHC1, SIGLEC1, SIKE1, SLC1A2, SLC26A5, SLC35A2, SNAP91, SOCS1, SOCS3, SOD2, SQSTM1, SRC, STAM, STAT1, STAT2, STAT3, STAT4, STAT6, STIP1, STON2, STX17, SYK, SYNJ1, TAB1, TAB2, TAC1, TANK, TAP1, TAP2, TAPBP, TBP, TFRC, TGFB1, THBD, TICAM1, TIRAP, TLN1, TLR2, TLR3, TLR4, TLR7, TLR8, TMC1, TNF, TNFRSF1A, TNFRSF1B, TNFSF10, TRAF3, TRAF4, TRAF6, TREM2, TSG101, TTR, TYK2, TYROBP, UBE2E3, UBE2K, UIMC1, USP14, USP9X, VCP, VEGFA, VPS4A, VTN, VWF, WASL, WDFY3, WIPI1, WNT8A, WRN, XPA, XPC, XRCC1, XRCC5, XRCC6, ZBP1
Column: mmc2.xlsx-LMAP_Results_ofinterest_summary-Gene
Caption: to other mammals, we studied disease-relevant immune genes for selection pressures (Figure S2 ; **Table S5**)  Table S5. Evolution Rate along All Branches for All Genes of Interest, Related to Table 2Evolution rates were estimated under several models (See Figure S2 and STAR Methods), and the best fitting model was chosen. ω0 refers to the background rate of evolution and always includes non-bat species, but also includes some bat species under certain models. ω1 refers to the rate of evolution of the R. aegyptiacus gene but also includes other bat species under certain models. FDR: False discovery rate

Paper: PMC7112298
